Paper: PMC6283057
Gene lists read by software from the paper's tables and supplementary files (Rummagene). Names were converted to human gene symbols, whatever the organism studied; row order is not kept.

Column: v1.xml-Table_2-Gene
Genes (15): BRIP1, UACA, BRCA2, POLQ, PNKP, POLK, NUDT7, ERCC2, CCDC18, ATM, TDG, DCLRE1A, WRN, RAD50, RECQL

Column: v1.xml-Table_3-Gene
Genes (12): NEIL1, PRKDC, POLH, CCDC18, POLK, BRCA2, RAD50, ERCC3, MSH4, ALKBH3, FANCM, LAMA5
